Gene lists read by software from the paper's tables and supplementary files (Rummagene). Names were converted to human gene symbols, whatever the organism studied; row order is not kept.

Genes (8): PLK3, SAMD4B, PLK1, SAMD4A, ECT2L, ZCCHC2, FBXW11, FBXO16
Column: 41467_2024_49983_MOESM1_ESM.pdf-4-Unnamed_2

Genes (6): INTS7, INTS4, INTS2, INTS8, INTS5, INTS3
Column: 41467_2024_49983_MOESM1_ESM.pdf-7-INTS1

Genes (27): CSE1L, DPEP3, FANCI, KNL1, BRCA1, HSPA14, SPO11, TOPAZ1, FEN1, ANKRD31, CENPH, KIF11, TDRD12, KDM1A, TCL1A, DMC1, CHEK1, SHCBP1, RAD9B, CEP85, MAD2L1, GINS2, PNMA5, SYCP3, TERB1, ASZ1, SMC1B
Column: 41467_2024_49983_MOESM1_ESM.pdf-8-Gene

Genes (6): FEN1, FAM120B, EXO1, POGK, CENPB, TIGD5
Column: 41467_2024_49983_MOESM1_ESM.pdf-14-Unnamed_2

Genes (7): GEN1, SETMAR, POGK, FAM120A, ERCC5, TIGD5, CENPB
Column: 41467_2024_49983_MOESM1_ESM.pdf-14-Unnamed_3

Genes (8): FEN1, CENPB, FAM120A, GEN1, POGZ, ERCC5, EXO1, TIGD5
Column: 41467_2024_49983_MOESM1_ESM.pdf-14-Unnamed_4

Genes (7): TIGD5, FEN1, POGZ, CENPB, EXO1, GEN1, ERCC5
Column: 41467_2024_49983_MOESM1_ESM.pdf-14-Unnamed_5

Genes (98): NDC80, CENPE, RUMY4, ORC6, TPX2, HMMR, MND1, MCM10, DDX39A, FANCD2, PRC1, CCNB2, PCLAF, SKA3, KIF23, PLK1, SGO1, CDC25C, FOXM1, CENPU, UBE2T, MELK, MXD3, CDCA8, NEIL3, TTK, FEN1, CKAP2L, LMNB1, NEK2, TYMS, DLGAP5, KIF14, BUB1, SPC25, AURKB, PLK4, E2F2, FAM111B, CEP55, E2F7, ARHGAP11B, CCNA2, NCAPG, HASPIN, RRM2, KIF2C, CENPA, EZH2, CENPI, CDT1, TOP2A, CENPF, NCAPH, NUF2, KIF20A, ERCC6L, RAD54L, UBE2C, KPNA2, MTFR2, KIFC1, CDC45, RAD51AP1, BUB1B, EME1, MYBL2, SPC24, CCNB1, MKI67, BIRC5, HJURP, FANCI, ASPM, SKA1, PRR11, CDK1, UHRF1, CDCA5, TACC3, CDCA3, WDR76, CDC20, POLQ, EXO1, TROAP, DNA2, CLSPN, SMC4, KIF4A, ASF1B, NUSAP1, PIF1, KIF18B, KIF11, ORC1, KIF15, GTSE1
Column: 41467_2024_49983_MOESM8_ESM.xlsx-Figure_4g-Figure_4g

Genes (95): CLSPN, NUSAP1, TROAP, PCLAF, TPX2, RAD51AP1, NUF2, MKI67, GPR19, EXO1, FANCI, PTPN7, NCAPH, CCNA2, SGO1, DNA2, AURKB, KIF4A, KIF11, STMN1, BUB1B, PIF1, CCDC18, NCOR2, RUMY4, HMGB2, KIF23, PRR11, UBE2T, CKAP2L, ASF1B, LMNB1, CDCA8, MYBL2, RAD54L, SGO2, MXD3, ARHGAP11B, TOP2A, RUMY2, KIF18B, POLQ, UHRF1, KIF20A, FEN1, ERCC6L, TYMS, MTFR2, UBE2C, SPC24, BUB1, NCAPG, MND1, HMMR, TRAF3IP3, BIRC5, FANCD2, SPC25, E2F7, CDCA5, KIFC1, DDX39A, NEIL3, SKA3, KNTC1, ORC6, MCM10, GTSE1, CENPA, PLK4, KIF14, EZH2, KIF2C, RUMY3, TACC3, CCNB2, HASPIN, ASPM, EME1, CDK1, CDC25C, TTK, SMC4, CENPI, CENPF, DLGAP5, CENPE, E2F2, WDR76, CDC7, KIF15, CDC45, PLK1, HJURP, FCHO1
Column: 41467_2024_49983_MOESM8_ESM.xlsx-Supplementary_Fig_5c-Supplementary_Fig_5c

Genes (99): BIRC5, UBE2T, NUSAP1, SKA1, LMNB1, CDT1, PIF1, HASPIN, TACC3, MTFR2, PKMYT1, FANCI, E2F7, ARHGAP11A, CCNB1, KIF20A, FAM111B, PLK1, KIF18B, POLQ, RUMY3, CENPU, KIF11, TTK, SMC4, KIF23, EZH2, CKAP2L, FEN1, CENPF, UHRF1, PRR11, ARHGAP11B, RAD54L, CEP55, NEIL3, CDCA5, TYMS, SKA3, CDC20, KIF2C, SPC25, CDC45, UBE2C, MYBL2, TROAP, MND1, CDK1, MKI67, BUB1B, GTSE1, PRC1, ORC6, RUMY4, SPC24, NDC80, PCLAF, NEK2, DLGAP5, SGO1, H2BC9, TICRR, CCNB2, ERCC6L, MCM10, KIF15, NCAPG, CENPE, HJURP, MELK, TPX2, ASPM, CENPA, CDKN3, RAD51AP1, NCAPH, EXO1, CDC25C, KIF4A, HMMR, RUMY2, KIFC1, CDCA3, CDCA8, CLSPN, ORC1, PLK4, TOP2A, FOXM1, AURKB, NUF2, CCNA2, BRIP1, CENPI, RRM2, KPNA2, BUB1, KIF14, ASF1B
Column: 41467_2024_49983_MOESM8_ESM.xlsx-Supplementary_Fig_5c-Unnamed_11

Genes (98): FAM111B, MYBL2, ORC1, PKMYT1, SMC4, FOXM1, RUMY2, NDC80, CDT1, BUB1B, SKA1, MCM10, PLK4, KIF14, FANCI, MELK, CDC45, ORC6, BRIP1, ARHGAP11A, CDCA8, PRR11, PIF1, ASF1B, KIF23, KIF20A, UHRF1, UBE2T, NEK2, MKI67, CENPE, LMNB1, KIFC1, BUB1, EZH2, H2BC9, MND1, MTFR2, TROAP, POLQ, SKA3, KIF2C, PRC1, PCLAF, SGO1, HJURP, NUSAP1, TTK, CENPF, TYMS, NCAPG, CENPA, RAD54L, TOP2A, CLSPN, DLGAP5, HASPIN, KPNA2, TACC3, SPC24, UBE2C, ASPM, TPX2, NUF2, CDC20, FEN1, CKAP2L, RUMY4, KIF18B, NEIL3, CENPI, KIF15, CCNA2, CCNB2, SPC25, CDK1, GTSE1, KIF4A, CDCA5, CEP55, AURKB, HMMR, CCNB1, EXO1, CENPU, E2F7, ARHGAP11B, CDC25C, NCAPH, CDCA3, BIRC5, PLK1, ERCC6L, KIF11, RRM2, CDKN3, TICRR, RAD51AP1
Column: 41467_2024_49983_MOESM8_ESM.xlsx-Supplementary_Fig_5c-Unnamed_22

Paper: PMC11377751
